Paper: PMC11194643
Gene lists read by software from the paper's tables and supplementary files (Rummagene). Names were converted to human gene symbols, whatever the organism studied; row order is not kept.

Column: IJPH-53-726.nxml-Table_1-Name
Genes (11): KLF4, BAX, TP53, BCL2, NANOG, WNT1, POU5F1, NR3C2, GAPDH, PCNA, CTNNB1
